Paper: PMC7082549
Gene lists read by software from the paper's tables and supplementary files (Rummagene). Names were converted to human gene symbols, whatever the organism studied; row order is not kept.

Column: mmc4.xlsx-Table_S3-Unnamed_2
Caption: our data have indicated that they are mostly ribosomal and skeleton (microtubule) gene RNAs (**Table S3**)  Table S3. List of RNAs Captured in METTL8 KO Cells, Related to Figure 2List of RNAs captured by FLAG antibody in METTL8 KO cells
Genes (20): ACTB ATP2A2 CALR CAMK2B CAMTA2 CBARP GRIA1 HNRNPU HSP90AB1 KCNB1 KIF1A KIF5A MAP1B MAP2 NPTX1 NSF PTPRS SLC24A2 SLC8A1 SNRNP70

Column: mmc3.xlsx-TABLE_S2_METTL8_BINDING_RNAs-Unnamed_2
Caption: and a total of 1,252 unique RNAs (with an enrichment factor >2) were identified (**Table S2**)  Table S2. List of METTL8-Binding RNAs, Related to Figure 2List of RNAs that bind to METTL8. ncRNA473, FTX, HFM1, and Ankyrin 11 were the top four RNAs among 1,252 RNAs identified. The binding region (B.R.) was listed according to hg19 database
Genes (578): AARS1 ABCE1 ABHD14B ABI1 ABL1 ABL2 ADD1 ADM5 AGGF1 AGO2 AHRR AJUBA AK2 AKAP11 AKAP13 AKAP8L AKIRIN1 AKR1B1 ALG2 ALMS1 ANKHD1 ANKHD1-EIF4EBP3 ANKLE2 ANKRD10 ANKRD11 ANKRD30BL ANKRD52 ANKS1B ANO10 APP ARF1 ARHGAP17 ARHGEF12 ARHGEF2 ARID1A ARID1B ARID4B ARIH2 ARL15 ARPC4-TTLL3 ARPP19 ASAP1 ASAP2 ASS1 ATAD2 ATG7 ATL3 ATN1 ATOSA ATP1B3 ATP6V0C ATP6V0D1 ATR ATRX ATXN1 AVL9 BASP1 BAZ1B BCL2L1 BRD1 BRD2 BRD4 BRD9 BSDC1 BUB3 BUD23 C10orf143 C1QL1 C6orf136 C6orf89 CAMTA1 CANX CAST CAVIN1 CBFB CBX3 CD46 CD55 CDC42BPB CDC42SE1 CDK13 CDK6 CDS2 CEBPZOS CELSR3 CEP128 CEP152 CEP170B CEP295 CEP55 CEP95 CGGBP1 CHD2 CHD7 CISD1 CKAP5 CLCN5 CLCN7 CLIP1 CLK1 CMSS1 COG4 COL4A2 COL5A1 COLEC11 COPA COPS2 COTL1 COX10 COX14 CPAP CPNE7 CR1L CRAT CSK CSNK1D CSNK1G3 CSNK2A2 CTNNA3 CUX1 CYP1B1 CYSTM1 DAZAP1 DBF4 DBF4B DCUN1D2 DDX17 DDX24 DDX31 DDX39B DENND1A DGUOK DHFR DHX9 DIAPH1 DIAPH3 DNAJA3 DNAJC5 DNAJC7 DNMT1 DOCK3 DOT1L DPP9 DROSHA DYM EDA EEF2 EEF2K EFNA5 EIF2S3 EIF3C EIF3CL EIF4E EIF4H EIF5A ELOVL5 EMC4 ENAH EPB41 EPN2 EPRS1 ERI3 ERLEC1 ESPL1 ESS2 EXOC4 EYA3 FAF1 FAM171A2 FAM222B FASN FASTKD4 FILIP1 FITM2 FN1 FOXK1 FOXK2 FOXN3 FOXO3 FRMD4B FSCN1 FSTL5 FUBP1 G6PD GAREM1 GATA2 GET4 GNA12 GNAS GNB1 GOLGA8B GOLPH3 GON4L GPR161 GPT GSDMB GTF2IRD1 GTPBP10 GTPBP4 H1-10 H2AC17 H2AZ2 HASPIN HDGF HDLBP HFM1 HIRA HM13 HNRNPC HNRNPL HOXA11 HP1BP3 HPCAL1 HR HS6ST2 IARS1 IDI1 IFT46 IGFBP7 IL11RA IL17RB INPP5B INPP5K IRX3 ITGAV JADE3 JAK2 JAKMIP1 KANK1 KCMF1 KDM5C KIAA2013 KIF1C KIF2C KLHDC4 KMT2B KMT2D KSR2 L3MBTL1 LAMB1 LAPTM4B LARP1 LDHB LIMD1 LRBA LRMDA LRP8 LRPPRC LTAP1 LUC7L3 MAN2A1 MANEAL MAP4K5 MAPK1 MAPK7 MAPKBP1 MATCAP2 MATR3 MAX MBD6 MCM2 MCM4 MCPH1 MECOM MED13 MED13L MED21 MEF2D MELK METTL8 MGA MIMS1 MIX23 MKI67 MKLN1 MLLT1 MOV10L1 MPZL1 MSANTD1 MSN MSRB2 MTCL1 MTCL2 MTHFD1L MTPN MYO1E MYO9A NACC1 NADK2 NAMPT NARS2 NCAPD2 NCOA2 NCOA7 NDUFA10 NDUFA12 NECTIN3 NEO1 NFAT5 NFIA NFIX NIPBL NME1 NNT NOC2L NOL10 NOL8 NPAS2 NPIPA1 NPIPB5 NPRL3 NR3C1 NSD2 NSUN2 NUF2 NUP62 NXF1 OBSCN OGT P4HB PAK6 PARP12 PATL1 PCDHGA2 PCMT1 PCNX1 PDCD10 PDE10A PDHX PDIA5 PDPR PDSS1 PEA15 PEG10 PFAS PGRMC2 PHACTR1 PHC3 PHGDH PHKG2 PICALM PIEZO1 PIGQ PIGS PIGT PKM PKP4 PLA2G4C PLCB1 PLEC PLEKHA6 PLK1 PLOD1 PMF1 PMF1-BGLAP PODXL2 POFUT2 POFUT3 POGZ POLE POLE3 PPARGC1A PPFIBP1 PPP1R15B PPP2R2B PPP3R1 PPWD1 PRKAR2A PRKCA PRKCI PRKG1 PRNP PROSER1 PRPF6 PRPF8 PRRC2A PRRC2B PRRC2C PRRG1 PSAT1 PSMB8 PSMD1 PSME3 PSMG4 PSPH PTMA PUM1 PUS7 PVR PXN QSER1 RAB35 RACK1 RAI1 RALGPS2 RANBP3 RANGAP1 RAPGEF6 RASL10B RBM14-RBM4 RBM27 RBM39 RBM4 RBM6 RCC1 RER1 RHBDF2 RNF145 RNF213 RPE RPL10 RPL27A RPRD1B RPS10-NUDT3 RPS9 RPTOR RREB1 RRM2 SAMD4A SCAF1 SCD SCML1 SDHA SEC31A SEC61A1 SENP1 SERINC3 SESN2 SETD5 SF3B3 SGMS1 SH2B3 SH3PXD2A SHISA5 SHROOM1 SIK1 SLC16A1 SLC19A2 SLC1A5 SLC25A17 SLC25A43 SLC29A2 SLC30A6 SLC31A1 SLC35E1 SLC38A1 SLC39A14 SLC39A7 SLC6A6 SLC71A1 SLC7A1 SLC7A5 SLCO5A1 SMARCC1 SMIM12 SMOC1 SMURF1 SND1 SNX19 SNX5 SNX9 SOAT1 SON SPATA6 SRGAP2B SRRM1 SRRM2 SSU72 STAG1 STEAP3 STK17A SUDS3 SYT5 TAB2 TAB3 TACC3 TADA2A TANC2 TANGO6 TAOK1 TAS2R19 TASOR2 TBC1D22A TBCD TBL1X TCTA TDRD9 TEX14 TFCP2L1 TICAM1 TICRR TM2D1 TMBIM6 TMEM11 TMEM131 TMEM161A TMEM214 TMPO TMTC3 TMX3 TNRC18 TOB2 TOP1 TOR1AIP1 TPBG TPCN1 TPM2 TPM4 TRAK1 TRIM24 TRIM28 TRIO TROAP TSPAN3 TTC4 TTLL3 TULP4 TXNRD1 TXNRD2 UBAP2 UBE2E2 UBE2H UBE2Q1 UBE3D UBE4B UCHL5 UCK1 UCK2 ULK1 URB1 URI1 USP22 USP3 USP30 USP53 VAV2 VCF1 VCL VGLL4 VMP1 VPS13A VPS51 WAC WWC1 WWP1 XG YARS1 YBX3 YTHDF1 YWHAQ ZBTB20 ZBTB44 ZC3H4 ZC3H8 ZDHHC11 ZDHHC13 ZFAND2A ZFP90 ZFTRAF1 ZMYND8 ZNF146 ZNF189 ZNF230 ZNF3 ZNF407 ZNF430 ZNF460 ZNF473 ZNF521 ZNF543 ZNF584 ZNF644 ZNF652 ZNF804B ZNF862 ZXDC ZYG11A ZZZ3
